Source: Rummagene, which extracts columns of genes from supplementary tables. Genes are given as human symbols even where the study used another organism, and not in the table's order.

Genes (12): PCDH7 NTRK2 KCNQ1 ITIH5 BBX CSMD1 RTP4 FSTL4 DPYD NBEA KLHL6 TOX2
Column: nihms975831.nxml--Gene
Caption: measures, 89 statistically significant SNPs were identified to associate with our MHO cohort (Supplemental **Table 2**)  Genes with significant SNPs that are associated with obesity or metabolic diseaseDPYDKLHL6RTP4PCDH7FSTL4CSMD1ITIH5KCNQ1NBEATOX2BBXNTRK2

Paper: PMC6365206
